Paper: PMC6879549
Source: Rummagene, which extracts columns of genes from supplementary tables. Genes are given as human symbols even where the study used another organism, and not in the table's order.

Column: ijn-14-9089.nxml--Formula
Caption: differences due to the incorporation of matrix formers and dispersibility enhancers as shown in **Table 5**  Aerosol Dispersion Performance Parameters Of Spray-Dried Rifampicin NanocompositesCalculated dae* µmNSF1F2F3F4F5F6F7
Genes (5): ATP5PF F2 F3 F5 F7
